Paper: PMC5905113
Gene lists read by software from the paper's tables and supplementary files (Rummagene). Names were converted to human gene symbols, whatever the organism studied; row order is not kept.

Column: 13046_2018_746_MOESM5_ESM.xlsx-CC20-Unnamed_7
Caption: Interestingly, mutation G**5**  Table S5. List of mutations identified in CC20 after the next generation sequencing analysis pipeline. (XLSX 17 kb)
Genes (61): ADGRA2, AKT2, APC, ARID1A, ARID2, ARNT, CARD11, CBL, CDH20, DST, EP400, EPHA3, ERCC5, ETS1, FANCA, FLT4, FOXP1, GATA2, IGF1R, IGF2R, IL6ST, ITGA9, KAT6A, KAT6B, KMT2A, KMT2C, LTF, MITF, MLLT10, MTOR, NBN, NFKB1, NFKB2, NOTCH1, PAK3, PALB2, PAX8, PIK3CD, PKHD1, PMS1, PPARG, PRKDC, PTCH1, PTPRT, RAD50, RET, RNF213, RRM1, SAMD9, SETD2, SF3B1, SMARCA4, SOX11, SSX1, STK36, TCF3, TCF7L2, TOP1, TP53, WRN, ZNF384

Column: 13046_2018_746_MOESM2_ESM.xlsx-Supplemental_Table_S2-Supplemental_Table_S2_Summary_of_variants_identified_in_RTKs
Caption: observed 101 different potentially damaging variants distributed across 31 RTK genes. See Additional file **2**  Table S2. Summary of the variants identified in RTKs. (XLSX 16 kb)
Genes (31): ALK, AXL, CSF1R, DDR2, EGFR, EPHA3, EPHA7, EPHB1, EPHB4, EPHB6, ERBB2, ERBB3, ERBB4, FGFR1, FGFR2, FGFR3, FGFR4, FLT1, FLT3, FLT4, IGF1R, KDR, KIT, LTK, MET, NTRK1, NTRK3, PDGFRA, PDGFRB, RET, ROS1

Column: 13046_2018_746_MOESM3_ESM.xlsx-Supplemental_Table_S3-Unnamed_1
Caption: contained in the Comprehensive Cancer Panel that were object of the present study is **3**  Table S3. List of mutated RTKs in each patient included in the study. (XLSX 11 kb)
Genes (33): ALK, AXL, CSF1R, DDR2, EGFR, EPHA3, EPHA7, EPHB1, EPHB4, EPHB6, ERBB2, ERBB3, ERBB4, FGFR1, FGFR2, FGFR3, FGFR4, FLT1, FLT3, FLT4, IGF1R, JAK2, JAK3, KDR, KIT, LTK, MET, NTRK1, NTRK3, PDGFRA, PDGFRB, RET, ROS1
